Source: Rummagene, which extracts columns of genes from supplementary tables. Genes are given as human symbols even where the study used another organism, and not in the table's order.

Genes (5): PKP1, TGM1, DSP, KRT15, KRT4
Column: vetsci-09-00639.pdf-0-Gene; vetsci-09-00639.nxml--Gene
Caption: differential methylation regions. The primer sequences designed for the target DNA are listed in **Table 2**  Primers for MS-PCRDSPUProbeKRT15KRT4TGM1PKP1

Genes (9): DSP, KRT15, PKP1, TGM1, DSG4, KRT85, GAPDH, KRT4, DSC3
Column: vetsci-09-00639.nxml--mRNA
Caption: differential methylation regions. The primer sequences designed for the target DNA are listed in **Table 2**  Primers for MS-PCRDSPUProbeKRT15KRT4TGM1PKP1

Paper: PMC9697675
